Paper: PMC11989284
Source: Rummagene, which extracts columns of genes from supplementary tables. Genes are given as human symbols even where the study used another organism, and not in the table's order.

Column: ijms-26-03453.nxml-Table_2-Gene
Genes (23): RYR2, PDYN, KATNAL1, NOTCH2, CHRM2, PHLPP2, STT3B, MACROD2, CYP2E1, TLL1, ZAR1L, SLC9A8, FAM110C, ASB13, ATP12A, ILKAP, B3GLCT, SIRPB2, ASAP1, DSCAML1, PTPRN2, C11orf52, SLC35B3
